Paper: PMC3506270
Source: Rummagene, which extracts columns of genes from supplementary tables. Genes are given as human symbols even where the study used another organism, and not in the table's order.

Column: 2050-6511-13-6.nxml--Gene
Caption: potassium current, INa (fast sodium current), ICaL (L-type calcium current) as described in Table **1**  Characterization of the four ionic currents present in the Tox-Database.netSCN5ACACNA1CKCNH2 (hERG)KCNE2KCNQ1KCNE1
Genes (5): KCNE1, KCNE2, KCNQ1, CACNA1C, SCN5A
